Paper: PMC8632400
Source: Rummagene, which extracts columns of genes from supplementary tables. Genes are given as human symbols even where the study used another organism, and not in the table's order.

Column: JO2021-9398661.nxml--Gene
Caption: STAT5A had a higher degree, which could lead to their classification as key genes (**Table 1**)  The degree of top 20 nodes in protein-protein interaction (PPI) networkHLA-EHLA-CHLA-BHLA-FHLA-DRB1HLA-DRAB2MHLA-DQA1HLA-DQB1HLA-DRB5HLA-DQB2HLA-DPA1HLA-DPB1IRF4IRF1OASLOAS2OAS3GBP2TRIM21
Genes (20): B2M HLA-DPA1 HLA-DPB1 HLA-DRB1 TRIM21 HLA-DRB5 HLA-E OAS2 IRF1 HLA-F HLA-B IRF4 HLA-DQB1 HLA-C OASL GBP2 HLA-DRA OAS3 HLA-DQA1 HLA-DQB2
